Paper: PMC9748685
Gene lists read by software from the paper's tables and supplementary files (Rummagene). Names were converted to human gene symbols, whatever the organism studied; row order is not kept.

Column: Table6.XLSX-target_genes-Geneid
Caption: Click here for additional data file
Genes (674): SYT5 HSPA9 PLEKHG3 ARHGAP27 P3H2 HMGB1 BAZ2A PARD6B SBSPON UBE2M DNAH14 INF2 NLGN4X SUSD6 LAMC2 LBH TBX21 ETS1 PCGF2 COX18 KLF15 RAD9B MELTF CPTP CHLSN EEFSEC SHISA4 MLF2 KCNQ1 BTN3A2 RBM28 DOCK3 TMED5 CYP4F22 TMEM163 NHSL2 SACK1F ITGB1 NATD1 CALHM1 NSMCE1 ZNF488 APOBEC3C ZFR2 SLC29A1 TRIM8 TMEM154 C10orf143 SLC1A7 BTN2A1 KCTD7 PKNOX2 KLHL26 MBD3 PRTG DNAJB2 TMED1 MRAS SMUG1 TSTD2 HIC1 ZIK1 EDC3 RCOR1 BACE1 SLC38A7 MPZL1 HHIPL1 FAM131A ONECUT3 MYO10 RAET1E CYP26C1 VAMP1 PNMA6A NAA40 ZPR1 PAG1 RAB15 LARS2 FRRS1L TNIP1 UBE2N TNFSF15 TRAPPC9 C2CD2 WDR91 SLC46A1 KIAA0513 AGAP3 SLCO2B1 NDUFA5 RBMS2 LSMEM2 ATP10A LMX1B PGAP6 AMER1 ST8SIA1 NPLOC4 ADGRG5 NDUFS1 SCAMP5 EGR3 ATRN PLA2G4E CHRNA4 REEP3 SERINC1 GSK3A ELOVL6 RBL1 WIPI2 TOM1L2 KRT80 PRICKLE3 UBE2QL1 PLEKHJ1 GNG7 UPK3B DDN CTSZ ACACA NTRK2 TRIM9 BSND SHC3 AQP12B POU2F2 AMOT N4BP1 BEND3 ZBTB33 BMP7 CCDC177 CCDC81 SLC4A8 MEAK7 FAM241B ACADVL GNAI3 GIMAP1-GIMAP5 USP5 MAPK8IP3 GPR17 TTC13 MYLK3 RNF4 TNS3 ZYG11A INSYN1 FKBP15 WNT9A UBXN8 CDC6 GJC2 TSPYL2 VWF CHST6 EIF4E3 HPCA SREBF1 FASN ANXA8 SOCS4 ZFP41 ZNF431 BORCS5 SRC KRT73 AADACL3 DENND1B HMGCS2 TAOK1 MAOA IL11 CPLX2 SCN5A ZNF385A ENO2 MRPL49 UBE2O NPAS3 MPI RPS6KL1 BDKRB2 XYLT1 VPS37C INPP5K LRRC75B KIAA1549L SELENOI TMEM132D NTRK3 HAND1 WDR72 MTMR14 ERGIC3 NPM3 HIC2 BMP3 CISD3 NIBAN1 SLITRK5 FAM167B CSF2RB MAS1 HECTD3 FRMD1 LINGO4 SH2D4B ACTR3C SRRD IL5RA CPSF7 TBC1D10B ADGRG1 ZNF862 ITGA11 AVPR1A SLC22A31 KRT8 PNPLA1 ZNF701 SRD5A1 GPR135 EPHA2 KLF14 CTRC FYCO1 ESPN MGME1 C10orf71 ABL1 BAIAP2L2 FBXO16 SNX20 IFNAR1 BCLAF3 BTBD3 ASPHD2 STX16 CRTC1 CHID1 PPIG EPDR1 PTGDS ADCYAP1 KMT5B P4HA3 MAPK8IP1 SH3D19 CADM1 NAGPA SLC48A1 NRF1 RCN3 FAM234B PDXK TMEM88 CCNK NHLH1 ZNF641 OSBPL7 KCNIP3 ACOX1 ARHGEF15 ARMH1 MAF1 ZNF784 TMEM62 ANGPT4 KIF1A GRIN3A CXorf38 TSPAN18 LOC102723475 JCAD SLIT1 HAPLN4 PRKRIP1 DHRS3 ANKRD65 TMEM100 NF2 KCNMB4 XPNPEP3 CTDP1 EIF2B5 SARM1 ZNF25 RIPK4 PUS7L WBP11 KSR2 COL6A6 CDHR1 UTP25 MYOM2 HCN4 NDRG4 IL1RAP PBX3 HSPA12A TMEM191C THOC6 MFGE8 AMMECR1L WFS1 ACTN4 EPX FAM131C MAPK3 KLHDC7A WDR7 CRIM1 POTEC BEGAIN ZXDA SLITRK4 CNNM3 KIR3DL2 IL18BP ELP2 TUB RPUSD1 ZNF134 NOVA1 PIK3CB LRRC45 TRARG1 MTMR4 MAP3K13 ZNF526 ING5 EXTL3 RPS6KB2 EVC RAPGEF3 ARFGEF3 MRPL13 TENM4 SAMD12 SCAMP4 AGPAT4 NRBP2 SMPDL3B ARHGAP45 NRG3 MLX PDP2 FAM162A ARF3 PCDHB1 LPP ITGA10 HDIP1 PPP2R2B MED19 MXD4 TMEM192 DNAJC2 DENND11 OSTM1 POLR3H SLC34A2 TEAD1 PIRT POU2F1 DSCAM R3HCC1L GDNF SAR1B CBR1 SEZ6 YME1L1 MIA2 RASA4B RGL1 TRIM11 ZNF513 OR2H2 ST3GAL2 ANKRD33B ADNP MAP3K1 KCNIP2 PTCD3 NCLN SORBS1 TMEM150A MYB HRK NT5M DLGAP3 WFDC1 FLNB DAB2IP TCIM ZFYVE26 AGO2 ELMOD3 AP3S2 DIS3L2 TUSC2 JRK HS1BP3 F11R ADAR COL27A1 ANKRD9 MAP1LC3B KDM4A HAPLN3 CSH2 ILDR2 SLC6A3 FAM219B PIDD1 SMNDC1 MICAL3 SNX8 SKP1 CLPB SYVN1 ORAI3 MKRN1 ASPNAT SCN2A TRIM31 EMG1 ADAMTS4 THSD4 PPP2R5B NXN TRAPPC14 RBM27 HLA-DQA1 NKAIN1 SETD2 NSMCE3 KLF3 ZG16 RHOB PTPN5 ATRIP MTG1 KLRB1 CCDC22 SIPA1 AOC3 RALGPS2 LRPAP1 KRABD5 VGLL3 CYB561 PLCL1 CCL4L2 PCDH12 MGA NCR3LG1 MYO18A C15orf40 CCDC183 PAQR4 TACO1 CUX2 CCDC124 TBX15 WFDC8 KCNJ6 SAMD1 RGL4 SDK2 LRRTM2 RPP14 COG4 WFIKKN2 TCF23 STRIP1 ST8SIA2 SSTR3 STEAP4 SUSD1 RSPRY1 RAD9A GAREM2 OC90 ATP5MC3 SIRT3 NFASC TMEM248 SLC19A1 CREBBP ZFAND2A RASSF1 TLNRD1 SLC35F4 CDC42BPG MOSMO NFAM1 PRRG3 SLC25A26 C21orf58 ATXN3 CCNI2 GIMAP5 AFAP1 NRIP2 MMACHC GAS7 HOXA1 ADCY9 MNMIP1 EFNB3 MAP2K5 TUBB2B MIPOL1 NPFFR1 TBC1D30 DNAJA2 SH3BP2 RIMS2 KALRN HUNK NAA60 FER1L6 NOVA2 TP53INP1 KANSL2 ZCCHC24 UST CSRP1 KCNQ2 CENPB NCOR1 C7 KRT5 ARIH2 KMT5A ATP8B3 SLC30A7 NWD2 KCNC4 WTIP CARD11 ZMYND8 SLC1A4 ADGRE5 COL12A1 SYNPO2 ZNF618 SLC22A7 UBXN10 PEAK3 CIDEA DR1 RPS23 ATG13 MTRF1L HEBP2 PTPN1 MIGA2 COL19A1 CORO1B ZNF212 ATP12A ZNF512B PCDH7 CLVS2 GM2A JAKMIP2 ZHX3 HHAT IL13RA1 PRDM4 G6PC2 DHX36 ZNF154 GMEB1 PLAAT3 DES ARHGAP30 INTS7 AHI1 OLFML2A ULK1 CXCL5 EEF1AKMT3 NFRKB PCDHA13 BSN DNAJC11 TRNT1 ACO1 MGAT1 CILP2 MKNK2 GPR161 SMIM24 ZNF500 VPS4A N4BP3 ESYT2 PPP1R10 CCNF LRRN2 PPP1R15B EXOC7 DENND6B PITPNM2 GIPC3 AMZ1 VASH1 GNAL GALR1 MIDEAS RGS9BP PTPN3 SPPL2A RTL10 MEGF9 ABCA1 GPR26 MGLL DPYSL4 TXN2 CTAG1A C1QL1 EPHB2 OXSR1 MXRA7 TRDMT1 PAPOLB GPT SLC67A2 FTH1 CA7 PPP2CA KCNS2 CILP TM4SF20 SBK1 LDLRAD2 UBE2F PFKM ZNF558 EDNRA TET3 SRRM4 SCUBE1 LEMD1 CBX4 DYNLT5 CLK3 TSPAN14 KIAA1217 ZNF207 PLIN4 SMG9 CBX8 RAB1B DCAF11 TRIM62 SLCO3A1 HM13 TRIM4 PRP4K BCL7A RIT1 EPG5 TGOLN2 FAXC FAM124B
